Paper: PMC4289479
Gene lists read by software from the paper's tables and supplementary files (Rummagene). Names were converted to human gene symbols, whatever the organism studied; row order is not kept.

Column: nihms619966.nxml--Gene_name
Caption: cytokine and chemokine levels were observed between control (WT → WT) and other groups (**Table 2**)  Cytokine levels in mouse skin 24 hours after UVB exposureData in table represents presence cytokines/chemokines present in mouse skin 24 hours after exposure to 5 kJ/m2 UVB. Mean values are pg of analyte/mg of mouse skin. One-Way ANOVA. n = 3–5 mice/group. P values are from One-Way ANOVA in comparison to WT → WT group. Abbreviations: SEM, standard error of the mean; N/A, not applicableCytokineIL-5RANTESIL-15GM-CSFG-CSFIFN-gammaIL-1aIL-1bIL-2IL-4IL-6IL-7IL-9IL-10IL-12(p40)IL-12(p70)IL-13IL-17IP-10KCMCP-1MIP-1aMIP-1bMIP-2TNFa
Genes (16): CDSN, CLDN1, CLDN11, CLDN23, CLDN4, CLDN5, CLDN7, DSC1, DSC2, DSG1, DSG3, DSP, JUP, OCLN, PKP1, TJP1

Column: nihms619966.nxml--Unnamed_0
Genes (15): CALCA, CCL2, CCL5, CXCL10, IFNG, IL10, IL13, IL15, IL17A, IL2, IL4, IL5, IL6, IL7, IL9
